Paper: PMC11347268
Gene lists read by software from the paper's tables and supplementary files (Rummagene). Names were converted to human gene symbols, whatever the organism studied; row order is not kept.

Column: bjo-2023-324306.nxml-Table_2-Unnamed_0
Genes (6): NF1 KIT FAT4 BRAF NRAS TERT
